Paper: PMC11843768
Source: Rummagene, which extracts columns of genes from supplementary tables. Genes are given as human symbols even where the study used another organism, and not in the table's order.

Column: 10020_2025_Article_1126.nxml-Table_1-gene
Genes (22): ARG1, BMP8B, CCL2, CIDEA, CPT1B, DGAT2, EDEM1, FAS, FTO, LIPE, PCK2, PLIN2, PNPLA2, PPARA, PPARG, PPARGC1A, PRDM16, RPL32, SLC2A4, SOD1, TNF, UCP1

Column: 10020_2025_Article_1126.nxml-Table_2-Gene
Genes (20): ARC, ATF3, ATF6, BDNF, CCL2, DDIT3, FTO, IL6, MMP2, MMP9, NGF, PTEN, SCG2, STAT3, VGF, YTHDC1, YTHDC2, YTHDF1, YTHDF2, YTHDF3
